Paper: PMC3489533
Gene lists read by software from the paper's tables and supplementary files (Rummagene). Names were converted to human gene symbols, whatever the organism studied; row order is not kept.

Column: 1471-2105-13-S16-S13.nxml--Object_name
Caption: from proteomic data (FDR<5%) were identified. Of these two sets of topological significant nodes, **3**  The highest scored topologically significant proteins from gene expression and proteomics data for androgen-stimulated LNCaP prostate cancer cellsAAG11CLSCTNNBCCND2FLJ21396AISDAB2ABP -280ACHRAD9SymbolMYCHIRS-1BCL2INSRRMGC26306GCCRIRF-1SREBF1FLJ12859ETV3
Genes (10): VLDLR LAMA2 CCL17 ITGB6 LRRK1 USF2 KCP HMX3 CTRL NFIC

Column: 1471-2105-13-S16-S13.nxml--Symbol
Genes (14): RAD9A IRS1 SREBF1 MYC FHL2 NR3C1 CTNNB1 CCND2 INSRR IRF1 FGFR3 BCL2 DAB2 ETV3
